Paper: PMC7866376
Gene lists read by software from the paper's tables and supplementary files (Rummagene). Names were converted to human gene symbols, whatever the organism studied; row order is not kept.

Column: cancers-13-00521.nxml--Unnamed_36
Caption: times more variety in the variants with respect to Child–Pugh C patients (5/20, 25%) (**Table 8**)  Distribution of variants with respect to etiologiesHNF1ABAXASXL1CHD2CYP2B6FLCNNBNAC055811.2AXIN2ABCB1BRCA2BRAFCD3EAPCHEK2ERCC1MSH6MPLPTENSLCO1B1WRN
Genes (19): MPL, FLCN, CYP2B6, ASXL1, CHEK2, PTEN, MSH6, BRAF, HNF1A, CHD2, AXIN2, POLR1G, ABCB1, SLCO1B1, BRCA2, ERCC1, BAX, WRN, NBN
